Paper: PMC8630071
Source: Rummagene, which extracts columns of genes from supplementary tables. Genes are given as human symbols even where the study used another organism, and not in the table's order.

Column: 41467_2021_27124_MOESM3_ESM.xlsx-SF1B-Unnamed_1
Genes (10): CCND1, CCND3, CDK6, E2F3, MDM2, MYC, NUCKS1, PCNA, RB1, SKP2
